Source: Rummagene, which extracts columns of genes from supplementary tables. Genes are given as human symbols even where the study used another organism, and not in the table's order.

Genes (5): MAPK10, MAPK8, MAPK9, MMP2, MMP9
Column: AJP-14-349.nxml-Table_2-Target_proteins

Paper: PMC11287035
